Paper: PMC10060219
Source: Rummagene, which extracts columns of genes from supplementary tables. Genes are given as human symbols even where the study used another organism, and not in the table's order.

Column: 41598_2023_Article_32028.nxml--Unnamed_8
Caption: In the 6Mbp encompassing the APOE gene (~ 3Mbp from each side), chr19:4**2**  Annotation of the ancestry-enriched genetic variants used for interaction analysis in SOL-INCA analytic dataset–LIPE-AS1CXCL17GRIK5SRRM5PVRDHX34
Genes (15): CEACAM1 CEACAM8 EHD2 LIPE LYPD3 NKPD1 OCA2 PSG6 PSG8 PVR SRRM5 VASP ZNF222 ZNF230 ZNF235

Column: 41598_2023_Article_32028.nxml--Unnamed_11
Genes (5): CXCL17 DHX34 GRIK5 PVR SRRM5

Column: 41598_2023_32028_MOESM2_ESM.xlsx-Supplementary_table_1-Unnamed_10
Caption: In the 6Mbp encompassing the APOE gene (~ 3Mbp from each side), chr**1**  Supplementary Tables
Genes (90): AP2S1 APOC1 ARHGAP35 BCAM BCL3 BICRA BLOC1S3 C5AR1 CADM4 CBLC CCDC61 CCDC8 CEACAM1 CEACAM16 CKM CNFN CRX DHX34 EHD2 EML2 ERCC1 ERF ETHE1 EXOC3L2 FBXO46 FOSB GRIK5 HIF3A IGFL1 IGFL2 IGFL4 INAFM1 KCNN4 KPTN LYPD5 MARK4 NANOS2 NECTIN2 NKPD1 NOP53 NOVA2 NPAS1 OPA3 PAFAH1B3 PGLYRP1 PLAUR PNMA8A POU2F2 PPM1N PPP1R13L PPP1R37 PPP5C PRKD2 PSG11 PSG2 PSG3 PSG5 PSG6 PSG7 PSG8 PTGIR PVR RTN2 SAE1 SELENOW SLC8A2 SMG9 SRRM5 SYMPK TOMM40 TPRX1 VASP ZC3H4 ZNF112 ZNF221 ZNF224 ZNF225 ZNF226 ZNF227 ZNF229 ZNF230 ZNF233 ZNF234 ZNF235 ZNF283 ZNF285 ZNF404 ZNF428 ZNF541 ZNF575

Column: 41598_2023_32028_MOESM2_ESM.xlsx-Supplementary_table_2-Unnamed_10
Caption: In the 6Mbp encompassing the APOE gene (~ 3Mbp from each side), chr**1**  Supplementary Tables
Genes (79): AP2S1 APOC4 ARHGAP35 BBC3 BCAM BICRA BSPH1 C5AR2 CBLC CCDC61 CCDC8 CEACAM1 CEACAM16 CEACAM19 CEACAM20 CEACAM8 CIC CNFN CRX CXCL17 DACT3 DEDD2 EHD2 ELSPBP1 ERF EXOC3L2 GIPR HIF3A IGSF23 IRGC LIPE LYPD3 MEGF8 MEIS3 NANOS2 NECTIN2 NKPD1 NPAS1 OPA3 PNMA8B PPP1R37 PRR19 PSG11 PSG2 PSG3 PSG5 PSG6 PSG7 PSG8 PTGIR PVR QPCTL RSPH6A SAE1 SLC8A2 SMG9 SNRPD2 TEX101 TMEM145 TMEM160 TPRX1 TPRX2 ZC3H4 ZNF112 ZNF155 ZNF180 ZNF222 ZNF223 ZNF224 ZNF225 ZNF226 ZNF227 ZNF230 ZNF234 ZNF235 ZNF284 ZNF285 ZNF296 ZNF404
